Paper: PMC5380661
Source: Rummagene, which extracts columns of genes from supplementary tables. Genes are given as human symbols even where the study used another organism, and not in the table's order.

Column: mmc2.docx-2-Gene
Caption: Tables E1-E4
Genes (81): ABHD4, C11orf96, CARD10, CCNG2, CD1A, CILP, CKAP2, CLDN10, CRELD1, CYBA, CYP4B1, DBF4, DCLK1, DEMA1, EBF1, ENTPD4, FAM13A, FLG, FLNC, FMOD, GPR137, GXYLT1, HAPLN3, HLA-DOA, HNMT, HRH1, HSPB6, IFI27, IGF2, IGFBP6, INSR, IRF1, ISG15, KCNK1, KLF9, LAMA3, LCP2, LIG1, LPCAT1, MT-CO1, MT-CO2, MT-ND1, MT-ND5, MUCL1, MXRA7, MXRA8, NCALD, NNMT, NOVA1, NUAK2, PARP9, PIGV, PRAF2, PRELP, PRR4, PSMB10, PTPRC, RAI2, RGCC, RHOU, RNF152, S100P, SANBR, SCGB1D2, SLC9B2, SNED1, SNX11, SPRN, TAP2, THBS1, TIMM22, TLE2, TPM2, TRIM22, UBE2L6, UTY, WNK2, ZBTB14, ZDHHC11, ZDHHC11B, ZG16B

Column: mmc2.docx-3-Gene
Caption: Tables E1-E4
Genes (21): FLG, IFI27, IGFBP6, KCNK1, KLF9, MT-CO1, MT-CO2, MT-ND1, MT-ND5, MUCL1, PARP9, PRELP, PRR4, RGCC, RNF152, S100P, SCGB1D2, TAP2, TPM2, TRIM22, ZG16B
